Paper: PMC9295347
Source: Rummagene, which extracts columns of genes from supplementary tables. Genes are given as human symbols even where the study used another organism, and not in the table's order.

Column: 12935_2022_2649_MOESM1_ESM.docx-0-Primary_antibody
Caption: Protein expression levels were detected using WB. Cells were collected and lysed with **1**  Additional file 1: Table S1 Antibodies involved in western blotting-based assay in this study
Genes (7): AKT1, CCND1, CDK6, GAPDH, MAPK9, PIK3CA, TMED3
